Paper: PMC5812638 (part 1 of 3)
Gene lists read by software from the paper's tables and supplementary files (Rummagene). Names were converted to human gene symbols, whatever the organism studied; row order is not kept.

Column: pone.0192625.s008.xlsx-Top_1000_highly_expressed_genes-ensembl_id
Caption: highly expressed genes from the four cell lines and got 1,275 genes in total (**S2 Table**)  List of top 1000 highly expressed genes in the four hESC lines.(XLSX)  Click here for additional data file
Genes (961): AARS1 AASS ACADVL ACIN1 ACLY ACTB ACTG1 ACTN3 ACTN4 ADAR ADGRL1 ADRM1 AGPAT1 AGRN AHCY AIF1L AKAP8L AKIRIN1 AKR1A1 ALDOA ALPL ALYREF ANP32B ANP32E ANXA5 AP2M1 APELA APEX1 APLP2 APMAP APOE APP APRT ARCN1 ARF1 ARF3 ARF4 ARF5 ARGLU1 ARHGDIA ARID1A ARL2 ARL4C ARL6IP1 ASMTL ASNS ASS1 ATF4 ATF5 ATIC ATN1 ATP1A1 ATP1A2 ATP1B3 ATP5F1A ATP5F1B ATP5MC2 ATP5ME ATP6V0C ATP6V1F ATP6V1G1 ATXN2L ATXN7L3B AURKAIP1 AURKB AXIN2 AZIN1 B3GNT7 B4GALNT4 BAG6 BANF1 BASP1 BAX BCAT1 BCL2L2-PABPN1 BEX1 BEX3 BEX4 BOD1 BRD2 BRK1 BSG BST2 BTF3 BUB3 C1QBP CACHD1 CAD CALD1 CALM2 CALM3 CALR CALU CANX CAP1 CAPRIN1 CAPZB CARM1 CBS CBX1 CBX2 CBX5 CCDC124 CCDC85B CCN1 CCN2 CCNA2 CCNB1 CCNB1IP1 CCNB2 CCND1 CCNG1 CCNI CCNL2 CCT2 CCT3 CCT4 CCT5 CCT6A CCT7 CCT8 CD63 CDC20 CDC34 CDC37 CDH1 CDH2 CDK16 CDK4 CEBPZ CENPV CFL1 CHAC1 CHCHD2 CHD4 CIRBP CITED2 CKAP4 CKAP5 CKB CKS2 CLDN6 CLIC1 CLIC4 CLSTN1 CLTA CLU CNBP CNN2 CNN3 CNOT1 CNOT12 CNTFR CNTNAP2 COL18A1 COL26A1 COL2A1 COL4A2 COL4A5 COL4A6 COL6A1 COL9A3 COX5A COX5B COX6A1 COX6B1 COX7C COX8A CPE CPXM1 CRABP1 CRABP2 CRB2 CRIPTO CSDE1 CSE1L CSNK1E CTNNA1 CTNNB1 CTSD CTSV CUEDC2 CUTA CYC1 CYP2S1 DAD1 DBN1 DDAH2 DDIT4 DDOST DDR1 DDX17 DDX21 DDX39B DDX3X DDX5 DEK DHCR24 DHX9 DLK1 DNAJA1 DNMT3B DPPA4 DPYSL3 DRD4 DUSP6 DYNC1H1 DYNLL1 ECH1 ECHS1 EDF1 EEF1A1 EEF1B2 EEF1G EEF2 EFS EID1 EIF1 EIF2S2 EIF2S3 EIF3A EIF3D EIF3E EIF3G EIF3I EIF3K EIF3L EIF4A1 EIF4A2 EIF4B EIF4EBP1 EIF4G1 EIF4G2 EIF4H EIF5A EIF6 ELOB EMD ENO1 ENO2 ENO3 EPCAM EPHA1 EPN1 EPRS1 ERH ERP29 EWSR1 EZR F11R FASN FAU FBL FDFT1 FDPS FEZF1 FGFBP3 FGFR1 FGFR2 FGFR3 FKBP10 FKBP4 FKBP8 FLNA FLOT1 FLOT2 FMC1-LUC7L2 FOXH1 FSCN1 FST FSTL1 FTH1 FTL FUBP1 FUS FZD2 FZD5 FZD7 G3BP2 GABARAP GADD45GIP1 GAL GANAB GAPDH GARS1 GCN1 GDF15 GDI2 GET3 GFPT2 GHITM GIGYF1 GJA1 GLI3 GLO1 GNAI2 GNAS GNB1 GNG5 GNL3 GOLM1 GOT2 GPC3 GPC4 GPR176 GPT2 GPX1 GPX4 GREB1L GRINA GRPR GSTP1 H1-0 H1-10 H2AX H2AZ1 H3-3B HACD3 HCFC1R1 HDGF HES3 HIGD2A HINT1 HK1 HLA-A HLA-C HMGA1 HMGB2 HMGB3 HMGCS1 HMGN1 HMGN2 HMGN3 HNRNPA0 HNRNPA1 HNRNPA2B1 HNRNPA3 HNRNPAB HNRNPC HNRNPD HNRNPDL HNRNPF HNRNPH1 HNRNPH3 HNRNPK HNRNPL HNRNPM HNRNPU HNRNPUL1 HSP90AA1 HSP90AB1 HSP90B1 HSPA4 HSPA5 HSPA8 HSPA9 HSPB1 HSPD1 HSPE1 HSPE1-MOB4 HYOU1 IARS1 ID1 ID2 ID3 IDH1 IER2 IER3 IFITM1 IFITM2 IFITM3 IGDCC3 IGF2BP1 IGF2BP2 IGFBP2 IGFBP4 ILF2 ILF3 IMPDH2 IPO5 IRX1 IRX2 ISYNA1 ITGB5 ITM2B ITM2C JAG1 JARID2 JPT2 JSRP1 JUND KDELR1 KDM1A KHDRBS1 KHSRP KIF1A KLHDC3 KPNA2 KPNB1 KRT18 KRT19 KRT8 L1TD1 LAMA5 LAMB1 LAMB2 LAMC1 LAPTM4A LAPTM4B LARP1 LARP7 LARS1 LDB1 LDHB LENG8 LFNG LHX5 LIN28A LMAN2 LMNB1 LMNB2 LONP1 LPCAT1 LRATD2 LRIG1 LRRN1 LSM14A LSM2 LSM4 LSR LTAP1 LTBP4 LUC7L3 MACROH2A2 MAD2L2 MAGED1 MAGED2 MAGEF1 MAPRE1 MARCKSL1 MARS1 MAT2A MAZ MCL1 MCM2 MCM3 MCM4 MCM7 MDH2 MDK MEA1 MEST MFGE8 MID1IP1 MIDN MIF MLEC MLF2 MORF4L2 MRFAP1 MRPL12 MRPL51 MRPS26 MRPS34 MSH2 MSI1 MSN MTCH1 MTHFD2 MYBL2 MYCN MYH10 MYH9 MYL12B MYL6 MYL6B MYL9 NACA NACC1 NAP1L1 NARS1 NASP NDUFA1 NDUFA13 NDUFB10 NDUFB11 NDUFB7 NDUFC2-KCTD14 NDUFS5 NDUFS6 NECTIN2 NEDD8-MDP1 NELFB NES NFE2L1 NGRN NHP2 NIPSNAP1 NLGN2 NME1-NME2 NME2 NME4 NMRK2 NNAT NOLC1 NONO NOP10 NOP53 NOP56 NOP58 NOTCH3 NPM1 NPM3 NR2F6 NR6A1 NT5DC2 NUCKS1 NUCLEOLIN NUDC NUMA1 NUSAP1 OAZ1 ODC1 OGT OLFML3 OST4 OTX2 P4HB PA2G4 PABPC1 PABPN1 PAICS PARK7 PARP1 PBX2 PCBP1 PCBP2 PCDH1 PCED1A PCK2 PCNA PDIA3 PDIA4 PDIA6 PDLIM7 PDZD4 PEBP1 PEDS1-UBE2V1 PEG10 PELP1 PFDN2 PFN1 PFN2 PGD PGGHG PGK1 PGRMC1 PHB1 PHB2 PHC1 PHGDH PIM2 PKDCC PKM PKN1 PLCG1 PLD3 PLPPR3 PLS3 PLTP PLXNB1 PMAIP1 PMEL PMF1-BGLAP PNN PODXL POLDIP3 POLR2A POLR2E POLR2L POLR3G POU5F1 PPDPF PPIA PPIB PPM1G PPP1R14B PPP2R1A PPT1 PRDX1 PRDX2 PRDX3 PRDX4 PRDX5 PRDX6 PRELID1 PRKCSH PRKDC PRMT1 PRPF19 PRPF6 PRPF8 PRPS1 PRRC2A PRRT2 PRTG PSAP PSAT1 PSIP1 PSMA7 PSMB1 PSMB4 PSMB5 PSMB6 PSMB7 PSMC3 PSMD2 PSMD7 PTBP1 PTGES3 PTMA PTMS PTPN13 PTPRF PTPRS PTPRZ1 PTTG1 PTTG1IP PYCR1 QARS1 QPRT RAB1B RAB7A RAC1 RAC3 RACK1 RAD21 RAD23B RALY RAN RANGAP1 RARRES2 RBM25 RBMX RBPMS2 RCC2 RCOR2 RHOA RHOB RNF26 RNF44 ROMO1 RPL10 RPL10A RPL11 RPL12 RPL13 RPL13A RPL14 RPL15 RPL17 RPL17-C18orf32 RPL18 RPL18A RPL19 RPL21 RPL22 RPL23 RPL23A RPL24 RPL26 RPL27 RPL27A RPL28 RPL29 RPL3 RPL30 RPL31 RPL32 RPL34 RPL35 RPL35A RPL36 RPL36A RPL36A-HNRNPH2 RPL36AL RPL37 RPL37A RPL38 RPL39 RPL4 RPL41 RPL5 RPL6 RPL7 RPL7A RPL8 RPL9 RPLP0 RPLP1 RPLP2 RPN1 RPN2 RPS10 RPS10-NUDT3 RPS11 RPS12 RPS13 RPS14 RPS15 RPS15A RPS16 RPS18 RPS19 RPS2 RPS20 RPS21 RPS23 RPS24 RPS25 RPS26 RPS27 RPS27A RPS28 RPS29 RPS3 RPS3A RPS4X RPS5 RPS6 RPS7 RPS8 RPS9 RPSA RTN4 RTRAF S100A11 SAE1 SALL1 SALL2 SALL4 SAP18 SARS1 SCD SDK2 SEC61A1 SEC61B SELENON SEMA6A SEPHS1 SEPTIN2 SERBP1 SERPINB9 SERPINH1 SESN3 SET SF1 SF3B1 SF3B5 SFPQ SFRP1 SFRP2 SHC1 SHMT2 SIGMAR1 SINHCAF SLC16A1 SLC1A5 SLC25A1 SLC25A29 SLC25A3 SLC25A39 SLC25A5 SLC25A6 SLC29A1 SLC2A1 SLC2A3 SLC38A1 SLC38A2 SLC39A1 SLC39A7 SLC3A2 SLC44A2 SLC6A8 SLC75A1 SLC7A1 SLC7A3 SLC7A5 SMARCA1 SMARCA4 SMARCB1 SMARCC1 SMARCD1 SMG5 SMO SMS SND1 SNRNP200 SNRNP70 SNRPA SNRPB SNRPC SNRPD1 SNRPD2 SNRPD3 SNRPN SNURF SOD1 SON SOX2 SOX21 SOX4 SP8 SPARC SPINDOC SPRY4 SREBF2 SRM SRP14 SRP9 SRRM2 SRRT SRSF1 SRSF2 SRSF3 SRSF5 SRSF6 SRSF7 SSNA1 SSRP1 ST13 STARD7 STIP1 STK26 STMN1 STOML2 STRAP STX16 SUGP2 SUMO1 SUMO2 SUPT16H SURF4 SYNJ2BP-COX16 TACC3 TAF7 TAGLN TALDO1 TARDBP TARS1 TAX1BP3 TCEAL8 TCEAL9 TCF3 TCF7L1 TCP1 TEAD2 TENT5B TGIF2-RAB5IF THRAP3 THY1 TIMELESS TIMM13 TKT TMBIM6 TMED9 TMEFF1 TMEM14C TMEM160 TMEM256 TMEM259 TMSB10 TMSB15A TMSB4X TNFRSF10B TNFRSF12A TNNT1 TOMM20 TOMM6 TOMM7 TOP2A TP53I11 TPBG TPI1 TPM1 TPM4 TPT1 TPX2 TRAF4 TRAF7 TRAP1 TRAPPC6A TRIM24 TRIM28 TRIM71 TRIP6 TRIR TRMT112 TRPC4AP TTYH3 TUBA1A TUBA1B TUBA1C TUBB TUBB2A TUBB2B TUBB4B TUFM TUG1 TXN TXNDC5 TYMS U2AF2 UBA1 UBA2 UBA52 UBB UBC UBE2C UBE2S UCHL1 UGP2 UNG UQCR10 UQCRC1 UQCRH URGCP-MRPS24 USP11 USP22 USP9X VANGL2 VAT1 VCL VCP VDAC1 VIM VRTN WDR1 WDR6 WLS WNT1 WSB1 XPO1 XPOT XRCC5 XRCC6 XRN2 YBX1 YWHAB YWHAE YWHAG YWHAH YWHAQ ZFP36L2 ZIC2 ZIC3 ZMYM3 ZNF146 ZNF219 ZSCAN10 ZYX

Column: pone.0192625.s008.xlsx-Top_1000_highly_expressed_genes-hgnc_symbol
Caption: highly expressed genes from the four cell lines and got 1,275 genes in total (**S2 Table**)  List of top 1000 highly expressed genes in the four hESC lines.(XLSX)  Click here for additional data file
Genes (980): AARS1 AASS ACADVL ACIN1 ACLY ACTB ACTG1 ACTN3 ACTN4 ADAR ADGRL1 ADRM1 AGPAT1 AGRN AHCY AIF1L AKAP8L AKIRIN1 AKR1A1 ALDOA ALPL ALYREF ANP32B ANP32E ANXA5 AP2M1 APEX1 APLP2 APMAP APOE APP APRT ARCN1 ARF1 ARF3 ARF4 ARF5 ARGLU1 ARHGDIA ARID1A ARL2 ARL4C ARL6IP1 ASMTL ASNS ASS1 ATF4 ATF5 ATIC ATN1 ATP1A1 ATP1A2 ATP1B3 ATP5F1A ATP5F1B ATP5MC2 ATP5ME ATP6V0C ATP6V1F ATP6V1G1 ATXN2L ATXN7L3B AURKAIP1 AURKB AXIN2 AZIN1 B3GNT7 B4GALNT4 BAG6 BANF1 BASP1 BAX BCAT1 BCL2L2-PABPN1 BEX1 BEX3 BEX4 BOD1 BRD2 BRK1 BSG BST2 BTF3 BUB3 C1QBP CACHD1 CAD CALD1 CALM2 CALM3 CALR CALU CANX CAP1 CAPRIN1 CAPZB CARM1 CBS CBX1 CBX2 CBX5 CCDC124 CCDC85B CCN1 CCN2 CCNA2 CCNB1 CCNB1IP1 CCNB2 CCND1 CCNG1 CCNI CCNL2 CCT2 CCT3 CCT4 CCT5 CCT6A CCT7 CCT8 CD63 CDC20 CDC34 CDC37 CDH1 CDH2 CDK16 CDK4 CEBPZ CENPV CFL1 CHAC1 CHCHD2 CHD4 CIRBP CITED2 CKAP4 CKAP5 CKB CKS2 CLDN6 CLIC1 CLIC4 CLSTN1 CLTA CLU CNBP CNN2 CNN3 CNOT1 CNOT12 CNTFR CNTNAP2 COL18A1 COL26A1 COL2A1 COL4A2 COL4A5 COL4A6 COL6A1 COL9A3 COX5A COX5B COX6A1 COX6B1 COX7C COX8A CPE CPXM1 CRABP1 CRABP2 CRB2 CRIPTO CSDE1 CSE1L CSNK1E CTNNA1 CTNNB1 CTSD CTSV CUEDC2 CUTA CYC1 CYP2S1 DAD1 DBN1 DCAF8 DDAH2 DDIT4 DDOST DDR1 DDX17 DDX21 DDX39B DDX3X DDX5 DEK DHCR24 DHX9 DLK1 DNAJA1 DNMT3B DPPA4 DPYSL3 DRD4 DUSP6 DYNC1H1 DYNLL1 ECH1 ECHS1 EDF1 EEF1A1 EEF1B2 EEF1G EEF2 EFS EID1 EIF1 EIF2S2 EIF2S3 EIF3A EIF3D EIF3E EIF3G EIF3I EIF3K EIF3L EIF4A1 EIF4A2 EIF4B EIF4EBP1 EIF4G1 EIF4G2 EIF4H EIF5A EIF6 ELOB EMD ENO1 ENO2 ENO3 EPCAM EPHA1 EPN1 EPRS1 ERH ERP29 EWSR1 EZR F11R FASN FAU FBL FDFT1 FDPS FEZF1 FGFBP3 FGFR1 FGFR2 FGFR3 FKBP10 FKBP4 FKBP8 FLNA FLOT1 FLOT2 FOXH1 FSCN1 FST FSTL1 FTH1 FTL FUBP1 FUS FZD2 FZD5 FZD7 G3BP2 GABARAP GADD45GIP1 GAL GANAB GAPDH GCN1 GDF15 GDI2 GET3 GFPT2 GHITM GIGYF1 GJA1 GLI3 GLO1 GNAI2 GNAS GNB1 GNG5 GNL3 GOLM1 GOT2 GPC3 GPC4 GPR176 GPT2 GPX1 GPX4 GREB1L GRINA GRPR GSTP1 H1-0 H1-10 H2AX H2AZ1 H3-3B HACD3 HCFC1R1 HDGF HES3 HIGD2A HINT1 HK1 HLA-A HLA-C HMGA1 HMGB2 HMGB3 HMGCS1 HMGN1 HMGN2 HMGN3 HNRNPA0 HNRNPA1 HNRNPA2B1 HNRNPA3 HNRNPAB HNRNPC HNRNPD HNRNPDL HNRNPF HNRNPH1 HNRNPH3 HNRNPK HNRNPL HNRNPM HNRNPU HNRNPUL1 HSP90AA1 HSP90AB1 HSP90B1 HSPA4 HSPA5 HSPA8 HSPA9 HSPB1 HSPD1 HSPE1 HSPE1-MOB4 HYOU1 IARS1 ID1 ID2 ID3 IDH1 IER2 IER3 IFITM1 IFITM2 IFITM3 IGDCC3 IGF2BP1 IGF2BP2 IGFBP2 IGFBP4 ILF2 ILF3 IMPDH2 IPO5 IRX1 IRX2 ISYNA1 ITGB5 ITM2B ITM2C JAG1 JARID2 JSRP1 JUND KDELR1 KDM1A KHDRBS1 KHSRP KIF1A KLHDC3 KPNA2 KPNB1 KRT18 KRT19 KRT8 L1TD1 LAMA5 LAMB1 LAMB2 LAMC1 LAPTM4A LAPTM4B LARP1 LARP7 LARS1 LDB1 LDHB LENG8 LFNG LHX5 LIN28A LMAN2 LMNB1 LMNB2 LONP1 LPCAT1 LRATD2 LRIG1 LRRN1 LSM14A LSM2 LSM4 LSR LTAP1 LTBP4 LUC7L2 LUC7L3 MACROH2A2 MAD2L2 MAGED1 MAGED2 MAGEF1 MAPRE1 MARCKS MARCKSL1 MAT2A MAZ MCL1 MCM2 MCM3 MCM4 MCM7 MDH2 MDK MEA1 MEST MFGE8 MID1IP1 MIDN MIF MLEC MLF2 MORF4L2 MRFAP1 MRPL12 MRPL51 MRPS26 MRPS34 MSANTD3-TMEFF1 MSH2 MSI1 MSN MT-ATP6 MT-ATP8 MT-CO1 MT-CO2 MT-CO3 MT-CYB MT-ND1 MT-ND2 MT-ND3 MT-ND4 MT-ND4L MT-ND5 MT-ND6 MTCH1 MTHFD2 MYBL2 MYCN MYH10 MYH9 MYL12B MYL6 MYL6B MYL9 NACA NACC1 NAP1L1 NARS1 NASP NDUFA1 NDUFA13 NDUFA7 NDUFB10 NDUFB11 NDUFB7 NDUFC2-KCTD14 NDUFS5 NDUFS6 NECTIN2 NEDD8-MDP1 NELFB NES NFE2L1 NGRN NHP2 NIPSNAP1 NLGN2 NME1-NME2 NME2 NME4 NMRK2 NNAT NOLC1 NONO NOP10 NOP53 NOP56 NOP58 NOTCH3 NPM1 NPM3 NR2F6 NR6A1 NT5DC2 NUCKS1 NUCLEOLIN NUDC NUMA1 NUSAP1 OAZ1 ODC1 OGT OLFML3 OST4 OTX2 P4HB PA2G4 PABPC1 PABPN1 PAGR1 PAICS PARK7 PARP1 PBX2 PCBP1 PCBP2 PCDH1 PCED1A PCK2 PCNA PDIA3 PDIA4 PDIA6 PDLIM7 PDZD4 PEBP1 PEDS1-UBE2V1 PEG10 PELP1 PFDN2 PFN1 PFN2 PGD PGGHG PGK1 PGRMC1 PHB1 PHB2 PHC1 PHGDH PIM2 PKDCC PKM PKN1 PLCG1 PLD3 PLPPR3 PLS3 PLTP PLXNB1 PMAIP1 PMEL PMF1-BGLAP PNN PODXL POLDIP3 POLR2A POLR2E POLR2L POLR3G POU5F1 PPDPF PPIA PPIB PPM1G PPP1R14B PPP2R1A PPT1 PRDX1 PRDX2 PRDX3 PRDX4 PRDX5 PRDX6 PRELID1 PRKCSH PRKDC PRMT1 PRPF19 PRPF6 PRPF8 PRPS1 PRRC2A PRRC2B PRRT2 PRTG PSAP PSAT1 PSIP1 PSMA1 PSMA2 PSMA7 PSMB1 PSMB3 PSMB4 PSMB5 PSMB6 PSMB7 PSMC3 PSMD2 PSMD7 PTBP1 PTGES3 PTMA PTMS PTPN13 PTPRF PTPRS PTPRZ1 PTTG1 PTTG1IP PYCR1 QPRT RAB1B RAB7A RAC1 RAC3 RACK1 RAD21 RAD23B RALY RAN RANGAP1 RARRES2 RBM25 RBMX RBPMS2 RCC2 RCOR2 RHOA RHOB RNF26 RNF44 ROMO1 RPL10 RPL10A RPL11 RPL12 RPL13 RPL13A RPL14 RPL15 RPL17 RPL17-C18orf32 RPL18 RPL18A RPL19 RPL21 RPL22 RPL23 RPL23A RPL24 RPL26 RPL27 RPL27A RPL28 RPL29 RPL3 RPL30 RPL31 RPL32 RPL34 RPL35 RPL35A RPL36 RPL36A RPL36AL RPL37 RPL37A RPL38 RPL39 RPL4 RPL41 RPL5 RPL6 RPL7 RPL7A RPL8 RPL9 RPLP0 RPLP1 RPLP2 RPN1 RPN2 RPS10 RPS10-NUDT3 RPS11 RPS12 RPS13 RPS14 RPS15 RPS15A RPS16 RPS18 RPS19 RPS2 RPS20 RPS21 RPS23 RPS24 RPS25 RPS26 RPS27 RPS27A RPS28 RPS29 RPS3 RPS3A RPS4X RPS5 RPS6 RPS7 RPS8 RPS9 RPSA RTN4 RTRAF S100A11 SAE1 SALL1 SALL2 SALL4 SAP18 SCD SDK2 SEC61A1 SEC61B SELENON SEMA6A SEPHS1 SERBP1 SERPINB9 SERPINH1 SESN3 SET SF1 SF3B1 SF3B5 SFPQ SFRP1 SFRP2 SHC1 SHMT2 SIGMAR1 SINHCAF SLC16A1 SLC1A5 SLC25A1 SLC25A10 SLC25A29 SLC25A3 SLC25A39 SLC25A5 SLC25A6 SLC29A1 SLC2A1 SLC2A3 SLC38A1 SLC38A2 SLC39A1 SLC39A7 SLC3A2 SLC44A2 SLC6A8 SLC75A1 SLC7A1 SLC7A3 SLC7A5 SMARCA1 SMARCA4 SMARCB1 SMARCC1 SMARCD1 SMG5 SMO SMS SND1 SNRNP200 SNRNP70 SNRPA SNRPB SNRPC SNRPD1 SNRPD2 SNRPD3 SNRPN SNURF SOD1 SON SOX2 SOX21 SOX4 SP8 SPARC SPINDOC SPRY4 SREBF2 SRM SRP14 SRP9 SRRM2 SRRT SRSF1 SRSF2 SRSF3 SRSF5 SRSF6 SRSF7 SSNA1 SSRP1 ST13 STARD7 STIP1 STK26 STMN1 STOML2 STRAP STX16 SUGP2 SUMO1 SUMO2 SUPT16H SURF4 SYNJ2BP-COX16 TACC3 TAF15 TAF7 TAGLN TALDO1 TARDBP TARS1 TAX1BP3 TCEAL8 TCEAL9 TCF3 TCF7L1 TCP1 TEAD2 TENT5B TGIF2-RAB5IF THRAP3 THY1 TIMELESS TIMM13 TKT TMBIM6 TMED9 TMEFF1 TMEM14C TMEM160 TMEM256 TMEM259 TMSB10 TMSB15A TMSB4X TNFRSF10B TNFRSF12A TNNT1 TOMM20 TOMM6 TOMM7 TOP2A TP53I11 TPBG TPI1 TPM1 TPM4 TPT1 TPX2 TRAF4 TRAF7 TRAP1 TRAPPC6A TRIM24 TRIM28 TRIM71 TRIP6 TRIR TRMT112 TRPC4AP TTYH3 TUBA1A TUBA1B TUBA1C TUBB TUBB2A TUBB2B TUBB4B TUFM TUG1 TXN TXNDC5 TXNIP TYMS U2AF2 UBA1 UBA2 UBA52 UBB UBC UBE2C UBE2S UCHL1 UGP2 UNG UQCR10 UQCR11 UQCRC1 UQCRH URGCP-MRPS24 USP11 USP22 USP9X VANGL2 VAT1 VCL VCP VDAC1 VIM VPS4A VRTN WDR1 WDR6 WLS WNT1 WSB1 XPO1 XPOT XRCC5 XRCC6 XRN2 YBX1 YWHAB YWHAE YWHAG YWHAH YWHAQ ZFP36L2 ZIC2 ZIC3 ZMYM3 ZNF146 ZNF219 ZSCAN10 ZYX

Column: pone.0192625.s011.xlsx-expressed_TFs-ensembl_id
Caption: genes as TFs according to human transcription factors list downloaded from animal TFDB2.0 [54] (**S5 Table**)  Transcript factor genes expressed in the four hESC lines.(XLSX)  Click here for additional data file
Genes (1250): ADNP ADNP2 AEBP2 AFF1 AFF2 AFF3 AFF4 AHR AIRE ALX1 ALX3 AR ARID1A ARID1B ARID2 ARID3A ARID3B ARID3C ARID4A ARID4B ARID5A ARID5B ARNT ARNT2 ARX ASCL1 ASCL5 ASH1L ATF1 ATF2 ATF3 ATF4 ATF5 ATF6 ATF6B ATF7 ATF7-NPFF ATOH8 BACH1 BACH2 BARHL1 BARHL2 BARX1 BATF2 BATF3 BAZ2A BAZ2B BBX BCL11A BCL11B BCL6 BCL6B BCLAF1 BHLHA15 BHLHE40 BHLHE41 BLZF1 BMAL1 BMAL2 BNC1 BNC2 CAMTA1 CAMTA2 CAPN15 CARF CARHSP1 CASZ1 CBFB CCDC169-SOHLH2 CDC5L CDIP1 CDX2 CEBPA CEBPB CEBPD CEBPG CEBPZ CERS4 CERS5 CERS6 CIC CIZ1 CLOCK CNBP CREB1 CREB3 CREB3L1 CREB3L2 CREB3L3 CREB3L4 CREB5 CREBL2 CREBZF CREM CRX CSDC2 CSDE1 CTCF CTCFL CUX1 CUX2 DACH2 DBP DDIT3 DEAF1 DLX3 DLX4 DLX5 DLX6 DMBX1 DMRT3 DMRTA1 DMRTA2 DMTF1 DNAJC1 DNAJC2 DPF2 E2F1 E2F2 E2F3 E2F4 E2F5 E2F6 E2F7 E2F8 E4F1 EBF2 EBF3 EBF4 EGR1 EGR2 EGR3 ELF1 ELF2 ELF3 ELF4 ELK1 ELK3 ELK4 EMX1 EMX2 EN1 EN2 EOMES EPAS1 ERF ERG ESR2 ESRRA ESRRB ESRRG ETS1 ETS2 ETV1 ETV2 ETV3 ETV3L ETV4 ETV5 ETV6 ETV7 EVX1 FEZF1 FEZF2 FIZ1 FLI1 FOS FOSB FOSL1 FOSL2 FOXA2 FOXA3 FOXB1 FOXB2 FOXC2 FOXD1 FOXD3 FOXE3 FOXG1 FOXH1 FOXI2 FOXJ1 FOXJ2 FOXJ3 FOXK1 FOXK2 FOXL1 FOXL2 FOXM1 FOXN2 FOXN3 FOXN4 FOXO1 FOXO3 FOXO4 FOXO6 FOXP1 FOXP2 FOXP3 FOXP4 FOXS1 FUBP1 GABPA GABPB1 GATA2 GATA3 GATA4 GATA5 GATA6 GATAD2A GATAD2B GBX2 GCFC2 GLI1 GLI2 GLI3 GLI4 GLIS2 GLIS3 GLMP GMEB1 GMEB2 GON4L GRHL1 GRHL2 GRHL3 GSC GTF2IRD1 GTF2IRD2 GTF2IRD2B GTF3A GZF1 HAND1 HBP1 HDX HELT HES1 HES2 HES3 HES4 HES5 HES6 HES7 HESX1 HEY1 HEY2 HEYL HHEX HIC2 HIF1A HIF3A HINFP HIVEP1 HIVEP2 HIVEP3 HMBOX1 HMG20A HMG20B HMGA1 HMGA2 HMGB1 HMGB2 HMGB3 HMGN3 HMGXB3 HMGXB4 HMX2 HMX3 HNF1A HNF4A HNF4G HOXA10 HOXA3 HOXA7 HOXA9 HOXB2 HOXB3 HOXB6 HOXB9 HOXC10 HOXC4 HOXC6 HOXD1 HOXD3 HOXD4 HOXD9 HSF1 HSF2 HSF4 ID1 ID2 ID3 ID4 IKZF1 IKZF2 IKZF4 IKZF5 INSM1 IRF1 IRF2 IRF3 IRF4 IRF5 IRF6 IRF7 IRF8 IRF9 IRX1 IRX2 IRX3 IRX4 IRX5 IRX6 ISL2 JARID2 JDP2 JUN JUNB JUND KAT7 KDM5A KDM5B KDM5C KDM5D KLF10 KLF11 KLF12 KLF13 KLF15 KLF16 KLF3 KLF4 KLF5 KLF6 KLF7 KLF8 KRABD5 L3MBTL1 L3MBTL4 LBX2 LCOR LCORL LEF1 LHX2 LHX4 LHX5 LHX6 LIN28A LIN28B LITAF LMX1A LMX1B LZTR1 MAF MAFA MAFB MAFF MAFG MAFK MAX MAZ MBD1 MBD2 MBD3 MBD4 MECOM MECP2 MEF2A MEF2C MEF2D MEIS1 MEIS2 MEIS3 MEOX1 MGA MIER1 MIER3 MIXL1 MKX MLLT1 MLLT10 MLX MLXIP MLXIPL MNT MSC MSX1 MSX2 MTA1 MTA2 MTA3 MTF1 MXD1 MXD3 MXD4 MXI1 MYB MYBL1 MYBL2 MYC MYCL MYCN MYEF2 MYF6 MYNN MYRF MYSM1 MYT1 MZF1 NANOG NCOR1 NCOR2 NFAT5 NFATC1 NFATC2 NFATC3 NFATC4 NFE2 NFE2L1 NFE2L2 NFE2L3 NFIA NFIB NFIC NFIL3 NFIX NFKB1 NFKB2 NFRKB NFX1 NFXL1 NFYA NFYB NFYC NHLH1 NHLH2 NKRF NKX1-2 NKX3-2 NKX6-1 NME1-NME2 NOCT NPAS1 NPAS2 NPAS4 NR1D1 NR1D2 NR1H2 NR1H3 NR1I3 NR2C1 NR2C2 NR2E1 NR2F1 NR2F2 NR2F6 NR3C1 NR3C2 NR4A1 NR4A2 NR4A3 NR5A1 NR5A2 NR6A1 NRF1 NRL NSD2 OLIG3 ONECUT1 ONECUT2 OTX1 OTX2 OVOL1 OVOL2 PARP1 PATZ1 PAX2 PAX3 PAX5 PAX6 PAX7 PAX8 PAX9 PAXBP1 PBRM1 PBX1 PBX2 PBX3 PBX4 PHOX2A PIAS1 PIAS2 PIAS3 PIAS4 PITX2 PKNOX1 PKNOX2 PLAG1 PLAGL1 PLAGL2 PMS1 POU2F1 POU2F2 POU2F3 POU3F1 POU3F2 POU3F3 POU4F1 POU5F1 POU5F1B POU6F1 POU6F2 PPARA PPARD PRDM1 PRDM10 PRDM12 PRDM14 PRDM15 PRDM16 PRDM2 PRDM4 PRDM5 PREB PROX1 PRRX1 PRRX2 PURA PURB RARA RARG RAX RBAK RBPJ RCOR1 RCOR2 RCOR3 REL RELA RELB REPIN1 RERE REST RFX1 RFX2 RFX3 RFX4 RFX5 RFX7 RFXANK RLF RNF138 RORA RORB RREB1 RUNX1 RUNX2 RUNX3 RXRA RXRB SALL1 SALL2 SALL3 SALL4 SATB1 SATB2 SCRT2 SETDB1 SETDB2 SHOX2 SIM2 SIX3 SIX4 SIX5 SLC2A4RG SMAD1 SMAD2 SMAD3 SMAD4 SMAD5 SMAD6 SMAD7 SMAD9 SMARCC1 SMARCC2 SMARCE1 SNAI1 SNAI2 SNAI3 SNAPC4 SOHLH2 SOX1 SOX10 SOX11 SOX12 SOX13 SOX15 SOX17 SOX2 SOX21 SOX3 SOX4 SOX5 SOX6 SOX7 SOX8 SOX9 SP1 SP110 SP140 SP140L SP2 SP3 SP4 SP5 SP6 SP7 SP8 SPIB SREBF1 SREBF2 SRF SRY SSRP1 STAT1 STAT2 STAT3 STAT4 STAT5A STAT5B STAT6 SUB1 TADA2B TAL2 TBP TBX1 TBX15 TBX19 TBX3 TBX6 TBXT TCF12 TCF15 TCF19 TCF24 TCF25 TCF3 TCF4 TCF7 TCF7L1 TCF7L2 TCFL5 TEAD1 TEAD2 TEAD3 TEAD4 TEF TERF1 TERF2 TFAM TFAP2A TFAP2B TFAP2C TFAP2E TFAP4 TFCP2 TFCP2L1 TFDP1 TFDP2 TFE3 TFEB TGIF1 TGIF2 THAP1 THAP10 THAP11 THAP12 THAP2 THAP3 THAP4 THAP5 THAP6 THAP7 THAP8 THAP9 THRA THRB TLX2 TMF1 TOX TOX2 TOX3 TOX4 TP53 TP73 TPRX1 TRERF1 TRPS1 TSC22D1 TSC22D2 TSC22D3 TSC22D4 TSHZ1 TSHZ2 TSHZ3 TTF1 TUB TULP1 TULP2 TULP3 TULP4 TWIST1 TWIST2 UBP1 UBTF USF1 USF2 USF3 VENTX VEZF1 WDHD1 WIZ XBP1 YBX1 YBX2 YBX3 YEATS4 YY1 YY2 ZBED1 ZBED3 ZBED4 ZBED6 ZBTB1 ZBTB11 ZBTB12 ZBTB14 ZBTB16 ZBTB17 ZBTB18 ZBTB2 ZBTB20 ZBTB21 ZBTB24 ZBTB25 ZBTB26 ZBTB3 ZBTB34 ZBTB35 ZBTB37 ZBTB38 ZBTB39 ZBTB4 ZBTB40 ZBTB41 ZBTB42 ZBTB43 ZBTB44 ZBTB45 ZBTB47 ZBTB48 ZBTB49 ZBTB6 ZBTB7A ZBTB7B ZBTB7C ZBTB8A ZBTB8B ZEB1 ZEB2 ZFAT ZFHX2 ZFHX3 ZFHX4 ZFP1 ZFP14 ZFP2 ZFP28 ZFP3 ZFP30 ZFP36L1 ZFP36L2 ZFP37 ZFP41 ZFP42 ZFP57 ZFP62 ZFP64 ZFP69 ZFP69B ZFP82 ZFP90 ZFP91 ZFPM1 ZFX ZFY ZGLP1 ZHX1 ZHX2 ZHX3 ZIC1 ZIC2 ZIC3 ZIC4 ZIC5 ZIK1 ZKSCAN1 ZKSCAN2 ZKSCAN3 ZKSCAN4 ZKSCAN5 ZKSCAN7 ZKSCAN8 ZMIZ1 ZMIZ2 ZNF10 ZNF100 ZNF101 ZNF107 ZNF112 ZNF114 ZNF12 ZNF121 ZNF124 ZNF132 ZNF133 ZNF134 ZNF135 ZNF136 ZNF138 ZNF14 ZNF140 ZNF141 ZNF142 ZNF143 ZNF146 ZNF148 ZNF154 ZNF155 ZNF157 ZNF16 ZNF160 ZNF165 ZNF169 ZNF17 ZNF174 ZNF175 ZNF177 ZNF18 ZNF180 ZNF181 ZNF182 ZNF184 ZNF189 ZNF19 ZNF195 ZNF197 ZNF20 ZNF200 ZNF202 ZNF205 ZNF211 ZNF212 ZNF213 ZNF214 ZNF215 ZNF217 ZNF219 ZNF22 ZNF221 ZNF222 ZNF223 ZNF224 ZNF225 ZNF226 ZNF227 ZNF23 ZNF230 ZNF232 ZNF233 ZNF234 ZNF235 ZNF236 ZNF239 ZNF24 ZNF248 ZNF25 ZNF250 ZNF251 ZNF253 ZNF254 ZNF256 ZNF260 ZNF263 ZNF264 ZNF266 ZNF267 ZNF268 ZNF273 ZNF274 ZNF275 ZNF276 ZNF28 ZNF281 ZNF282 ZNF283 ZNF284 ZNF285 ZNF286A ZNF287 ZNF292 ZNF296 ZNF3 ZNF30 ZNF300 ZNF302 ZNF304 ZNF311 ZNF317 ZNF319 ZNF32 ZNF320 ZNF322 ZNF324 ZNF324B ZNF329 ZNF331 ZNF333 ZNF334 ZNF335 ZNF337 ZNF33A ZNF33B ZNF34 ZNF341 ZNF343 ZNF345 ZNF347 ZNF35 ZNF350 ZNF354A ZNF354B ZNF354C ZNF358 ZNF362 ZNF367 ZNF37A ZNF382 ZNF383 ZNF384 ZNF391 ZNF394 ZNF396 ZNF397 ZNF398 ZNF404 ZNF407 ZNF408 ZNF41 ZNF410 ZNF415 ZNF416 ZNF417 ZNF418 ZNF419 ZNF420 ZNF423 ZNF425 ZNF426 ZNF429 ZNF43 ZNF430 ZNF431 ZNF432 ZNF433 ZNF436 ZNF44 ZNF440 ZNF441 ZNF442 ZNF443 ZNF444 ZNF445 ZNF446 ZNF449 ZNF45 ZNF454 ZNF460 ZNF461 ZNF467 ZNF468 ZNF469 ZNF470 ZNF471 ZNF473 ZNF48 ZNF480 ZNF483 ZNF484 ZNF485 ZNF486 ZNF487 ZNF490 ZNF491 ZNF493 ZNF496 ZNF497 ZNF500 ZNF501 ZNF502 ZNF506 ZNF507 ZNF510 ZNF512 ZNF512B ZNF513 ZNF514 ZNF516 ZNF517 ZNF519 ZNF521 ZNF524 ZNF525 ZNF526 ZNF527 ZNF528 ZNF529 ZNF530 ZNF532 ZNF536 ZNF543 ZNF544 ZNF546 ZNF547 ZNF548 ZNF549 ZNF550 ZNF551 ZNF552 ZNF554 ZNF555 ZNF557 ZNF558 ZNF559 ZNF559-ZNF177 ZNF561 ZNF562 ZNF563 ZNF564 ZNF565 ZNF566 ZNF567 ZNF568 ZNF569 ZNF57 ZNF570 ZNF571 ZNF572 ZNF573 ZNF574 ZNF575 ZNF576 ZNF577 ZNF578 ZNF579 ZNF580 ZNF581 ZNF582 ZNF583 ZNF584 ZNF585A ZNF585B ZNF586 ZNF587 ZNF587B ZNF589 ZNF594 ZNF596 ZNF597 ZNF599 ZNF600 ZNF605 ZNF606 ZNF607 ZNF610 ZNF611 ZNF613 ZNF614 ZNF615 ZNF616 ZNF618 ZNF619 ZNF620 ZNF621 ZNF623 ZNF624 ZNF625 ZNF626 ZNF627 ZNF628 ZNF629 ZNF630 ZNF639 ZNF641 ZNF646 ZNF649 ZNF652 ZNF653 ZNF654 ZNF655 ZNF66 ZNF660 ZNF664 ZNF665 ZNF667 ZNF668 ZNF669 ZNF671 ZNF672 ZNF674 ZNF675 ZNF677 ZNF678 ZNF680 ZNF681 ZNF682 ZNF684 ZNF687 ZNF688 ZNF689 ZNF69 ZNF691 ZNF692 ZNF695 ZNF696 ZNF697 ZNF699 ZNF7 ZNF70 ZNF700 ZNF701 ZNF707 ZNF708 ZNF709 ZNF71 ZNF710 ZNF711 ZNF713 ZNF714 ZNF717 ZNF721 ZNF724 ZNF726 ZNF730 ZNF732 ZNF736 ZNF737 ZNF74 ZNF740 ZNF746 ZNF747 ZNF749 ZNF75A ZNF75D ZNF76 ZNF763 ZNF764 ZNF765 ZNF766 ZNF768 ZNF77 ZNF770 ZNF771 ZNF772 ZNF773 ZNF774 ZNF775 ZNF776 ZNF777 ZNF778 ZNF780A ZNF780B ZNF782 ZNF783 ZNF784 ZNF785 ZNF786 ZNF787 ZNF789 ZNF79 ZNF790 ZNF791 ZNF792 ZNF793 ZNF799 ZNF800 ZNF805 ZNF808 ZNF81 ZNF813 ZNF814 ZNF816 ZNF823 ZNF827 ZNF829 ZNF83 ZNF836 ZNF837 ZNF84 ZNF841 ZNF844 ZNF845 ZNF846 ZNF85 ZNF850 ZNF852 ZNF853 ZNF860 ZNF865 ZNF875 ZNF878 ZNF879 ZNF880 ZNF891 ZNF90 ZNF91 ZNF92 ZNF93 ZSCAN1 ZSCAN10 ZSCAN12 ZSCAN16 ZSCAN18 ZSCAN2 ZSCAN20 ZSCAN21 ZSCAN22 ZSCAN23 ZSCAN25 ZSCAN29 ZSCAN30 ZSCAN31 ZSCAN32 ZSCAN4 ZSCAN5A ZSCAN9 ZXDA ZXDB ZXDC ZZZ3

Column: pone.0192625.s011.xlsx-expressed_TFs-hgnc_symbol
Genes (1262): ADNP ADNP2 AEBP2 AFF1 AFF2 AFF3 AFF4 AHR AIRE ALX1 ALX3 AR ARID1A ARID1B ARID2 ARID3A ARID3B ARID3C ARID4A ARID4B ARID5A ARID5B ARNT ARNT2 ARX ASCL1 ASCL5 ASH1L ATF1 ATF2 ATF3 ATF4 ATF5 ATF6 ATF6B ATF7 ATOH8 BACH1 BACH2 BARHL1 BARHL2 BARX1 BATF2 BATF3 BAZ2A BAZ2B BBX BCL11A BCL11B BCL6 BCL6B BCLAF1 BHLHA15 BHLHE40 BHLHE41 BLZF1 BMAL1 BMAL2 BNC1 BNC2 BORCS8-MEF2B CAMTA1 CAMTA2 CAPN15 CARF CARHSP1 CASZ1 CBFB CCDC169-SOHLH2 CDC5L CDIP1 CDX2 CEBPA CEBPB CEBPD CEBPG CEBPZ CERS4 CERS5 CERS6 CIC CIZ1 CLOCK CNBP CREB1 CREB3 CREB3L1 CREB3L2 CREB3L3 CREB3L4 CREB5 CREBL2 CREBZF CREM CRX CSDC2 CSDE1 CTCF CTCFL CUX1 CUX2 DACH1 DACH2 DBP DDIT3 DEAF1 DLX3 DLX4 DLX5 DLX6 DMBX1 DMRT3 DMRTA1 DMRTA2 DMTF1 DNAJC1 DNAJC2 DPF2 E2F1 E2F2 E2F3 E2F4 E2F5 E2F6 E2F7 E2F8 E4F1 EBF2 EBF3 EBF4 EGR1 EGR2 EGR3 ELF1 ELF2 ELF3 ELF4 ELK1 ELK3 ELK4 EMX1 EMX2 EN1 EN2 EOMES EPAS1 ERF ERG ESR2 ESRRA ESRRB ESRRG ETS1 ETS2 ETV1 ETV2 ETV3 ETV3L ETV4 ETV5 ETV6 ETV7 EVX1 FEZF1 FEZF2 FIZ1 FLI1 FOS FOSB FOSL1 FOSL2 FOXA2 FOXA3 FOXB1 FOXB2 FOXC2 FOXD1 FOXD3 FOXE3 FOXG1 FOXH1 FOXI2 FOXJ1 FOXJ2 FOXJ3 FOXK1 FOXK2 FOXL1 FOXL2 FOXM1 FOXN2 FOXN3 FOXN4 FOXO1 FOXO3 FOXO4 FOXO6 FOXP1 FOXP2 FOXP3 FOXP4 FOXS1 FUBP1 GABPA GABPB1 GATA2 GATA3 GATA4 GATA5 GATA6 GATAD2A GATAD2B GBX2 GCFC2 GLI1 GLI2 GLI3 GLI4 GLIS2 GLIS3 GLMP GMEB1 GMEB2 GON4L GRHL1 GRHL2 GRHL3 GSC GTF2I GTF2IRD1 GTF2IRD2 GTF2IRD2B GTF3A GZF1 HAND1 HBP1 HDX HELT HES1 HES2 HES3 HES4 HES5 HES6 HES7 HESX1 HEY1 HEY2 HEYL HHEX HIC2 HIF1A HIF3A HINFP HIVEP1 HIVEP2 HIVEP3 HMBOX1 HMG20A HMG20B HMGA1 HMGA2 HMGB1 HMGB2 HMGB3 HMGN3 HMGXB3 HMGXB4 HMX2 HMX3 HNF1A HNF4A HNF4G HOMEZ HOXA10 HOXA3 HOXA7 HOXA9 HOXB2 HOXB3 HOXB6 HOXB9 HOXC10 HOXC4 HOXC6 HOXD1 HOXD3 HOXD4 HOXD9 HSF1 HSF2 HSF4 ID1 ID2 ID3 ID4 IKZF1 IKZF2 IKZF4 IKZF5 INSM1 IRF1 IRF2 IRF3 IRF4 IRF5 IRF6 IRF7 IRF8 IRF9 IRX1 IRX2 IRX3 IRX4 IRX5 IRX6 ISL2 JARID2 JDP2 JUN JUNB JUND KAT7 KDM5A KDM5B KDM5C KDM5D KLF10 KLF11 KLF12 KLF13 KLF15 KLF16 KLF3 KLF4 KLF5 KLF6 KLF7 KLF8 KRABD5 L3MBTL1 L3MBTL4 LBX2 LCOR LCORL LEF1 LHX1 LHX2 LHX4 LHX5 LHX6 LIN28A LIN28B LITAF LMX1A LMX1B LZTR1 MAF MAFA MAFB MAFF MAFG MAFK MAX MAZ MBD1 MBD2 MBD3 MBD4 MECOM MECP2 MEF2A MEF2B MEF2C MEF2D MEIS1 MEIS2 MEIS3 MEOX1 MGA MIER1 MIER3 MIXL1 MKX MLLT1 MLLT10 MLX MLXIP MLXIPL MNT MSC MSX1 MSX2 MTA1 MTA2 MTA3 MTF1 MXD1 MXD3 MXD4 MXI1 MYB MYBL1 MYBL2 MYC MYCL MYCN MYEF2 MYF6 MYNN MYRF MYSM1 MYT1 MZF1 NANOG NCOR1 NCOR2 NFAT5 NFATC1 NFATC2 NFATC3 NFATC4 NFE2 NFE2L1 NFE2L2 NFE2L3 NFIA NFIB NFIC NFIL3 NFIX NFKB1 NFKB2 NFRKB NFX1 NFXL1 NFYA NFYB NFYC NHLH1 NHLH2 NKRF NKX1-2 NKX3-2 NKX6-1 NME2 NOCT NPAS1 NPAS2 NPAS4 NR1D1 NR1D2 NR1H2 NR1H3 NR1I3 NR2C1 NR2C2 NR2E1 NR2F1 NR2F2 NR2F6 NR3C1 NR3C2 NR4A1 NR4A2 NR4A3 NR5A1 NR5A2 NR6A1 NRF1 NRL NSD2 OLIG3 ONECUT1 ONECUT2 OTX1 OTX2 OVOL1 OVOL2 PARP1 PATZ1 PAX2 PAX3 PAX5 PAX6 PAX7 PAX8 PAX9 PAXBP1 PBRM1 PBX1 PBX2 PBX3 PBX4 PHOX2A PIAS1 PIAS2 PIAS3 PIAS4 PITX2 PKNOX1 PKNOX2 PLAG1 PLAGL1 PLAGL2 PMS1 POU2F1 POU2F2 POU2F3 POU3F1 POU3F2 POU3F3 POU4F1 POU5F1 POU5F1B POU6F1 POU6F2 PPARA PPARD PRDM1 PRDM10 PRDM12 PRDM14 PRDM15 PRDM16 PRDM2 PRDM4 PRDM5 PREB PROX1 PRRX1 PRRX2 PURA PURB RARA RARG RAX RBAK RBPJ RCOR1 RCOR2 RCOR3 REL RELA RELB REPIN1 RERE REST RFX1 RFX2 RFX3 RFX4 RFX5 RFX7 RFXANK RLF RNF138 RORA RORB RREB1 RUNX1 RUNX2 RUNX3 RXRA RXRB SALL1 SALL2 SALL3 SALL4 SATB1 SATB2 SCRT1 SCRT2 SETDB1 SETDB2 SHOX2 SIM2 SIX3 SIX4 SIX5 SLC2A4RG SMAD1 SMAD2 SMAD3 SMAD4 SMAD5 SMAD6 SMAD7 SMAD9 SMARCC1 SMARCC2 SMARCE1 SNAI1 SNAI2 SNAI3 SNAPC4 SOHLH2 SOX1 SOX10 SOX11 SOX12 SOX13 SOX15 SOX17 SOX2 SOX21 SOX3 SOX4 SOX5 SOX6 SOX7 SOX8 SOX9 SP1 SP110 SP140 SP140L SP2 SP3 SP4 SP5 SP6 SP7 SP8 SPIB SREBF1 SREBF2 SRF SRY SSRP1 STAT1 STAT2 STAT3 STAT4 STAT5A STAT5B STAT6 SUB1 TADA2A TADA2B TAL2 TBP TBX1 TBX15 TBX19 TBX3 TBX6 TBXT TCF12 TCF15 TCF19 TCF24 TCF25 TCF3 TCF4 TCF7 TCF7L1 TCF7L2 TCFL5 TEAD1 TEAD2 TEAD3 TEAD4 TEF TERF1 TERF2 TFAM TFAP2A TFAP2B TFAP2C TFAP2E TFAP4 TFCP2 TFCP2L1 TFDP1 TFDP2 TFE3 TFEB TGIF1 TGIF2 THAP1 THAP10 THAP11 THAP12 THAP2 THAP3 THAP4 THAP5 THAP6 THAP7 THAP8 THAP9 THRA THRB TLX2 TMF1 TOX TOX2 TOX3 TOX4 TP53 TP73 TPRX1 TRERF1 TRPS1 TSC22D1 TSC22D2 TSC22D3 TSC22D4 TSHZ1 TSHZ2 TSHZ3 TTF1 TUB TULP1 TULP2 TULP3 TULP4 TWIST1 TWIST2 UBP1 UBTF USF1 USF2 USF3 VENTX VEZF1 WDHD1 WIZ XBP1 YBX1 YBX2 YBX3 YEATS4 YY1 YY2 ZBED1 ZBED3 ZBED4 ZBED6 ZBTB1 ZBTB11 ZBTB12 ZBTB14 ZBTB16 ZBTB17 ZBTB18 ZBTB2 ZBTB20 ZBTB21 ZBTB24 ZBTB25 ZBTB26 ZBTB3 ZBTB34 ZBTB35 ZBTB37 ZBTB38 ZBTB39 ZBTB4 ZBTB40 ZBTB41 ZBTB42 ZBTB43 ZBTB44 ZBTB45 ZBTB47 ZBTB48 ZBTB49 ZBTB6 ZBTB7A ZBTB7B ZBTB7C ZBTB8A ZBTB8B ZEB1 ZEB2 ZFAT ZFHX2 ZFHX3 ZFHX4 ZFP1 ZFP14 ZFP2 ZFP28 ZFP3 ZFP30 ZFP36L1 ZFP36L2 ZFP37 ZFP41 ZFP42 ZFP57 ZFP62 ZFP64 ZFP69 ZFP69B ZFP82 ZFP90 ZFP91 ZFPM1 ZFX ZFY ZGLP1 ZHX1 ZHX2 ZHX3 ZIC1 ZIC2 ZIC3 ZIC4 ZIC5 ZIK1 ZKSCAN1 ZKSCAN2 ZKSCAN3 ZKSCAN4 ZKSCAN5 ZKSCAN7 ZKSCAN8 ZMIZ1 ZMIZ2 ZNF10 ZNF100 ZNF101 ZNF107 ZNF112 ZNF114 ZNF117 ZNF12 ZNF121 ZNF124 ZNF132 ZNF133 ZNF134 ZNF135 ZNF136 ZNF138 ZNF14 ZNF140 ZNF141 ZNF142 ZNF143 ZNF146 ZNF148 ZNF154 ZNF155 ZNF157 ZNF16 ZNF160 ZNF165 ZNF169 ZNF17 ZNF174 ZNF175 ZNF177 ZNF18 ZNF180 ZNF181 ZNF182 ZNF184 ZNF189 ZNF19 ZNF195 ZNF197 ZNF2 ZNF20 ZNF200 ZNF202 ZNF205 ZNF211 ZNF212 ZNF213 ZNF214 ZNF215 ZNF217 ZNF219 ZNF22 ZNF221 ZNF222 ZNF223 ZNF224 ZNF225 ZNF226 ZNF227 ZNF229 ZNF23 ZNF230 ZNF232 ZNF233 ZNF234 ZNF235 ZNF236 ZNF239 ZNF24 ZNF248 ZNF25 ZNF250 ZNF251 ZNF253 ZNF254 ZNF256 ZNF26 ZNF260 ZNF263 ZNF264 ZNF266 ZNF267 ZNF268 ZNF273 ZNF274 ZNF275 ZNF276 ZNF28 ZNF281 ZNF282 ZNF283 ZNF284 ZNF285 ZNF286A ZNF287 ZNF292 ZNF296 ZNF3 ZNF30 ZNF300 ZNF302 ZNF304 ZNF311 ZNF317 ZNF319 ZNF32 ZNF320 ZNF322 ZNF324 ZNF324B ZNF329 ZNF331 ZNF333 ZNF334 ZNF335 ZNF337 ZNF33A ZNF33B ZNF34 ZNF341 ZNF343 ZNF345 ZNF347 ZNF35 ZNF350 ZNF354A ZNF354B ZNF354C ZNF358 ZNF362 ZNF367 ZNF37A ZNF382 ZNF383 ZNF384 ZNF391 ZNF394 ZNF396 ZNF397 ZNF398 ZNF404 ZNF407 ZNF408 ZNF41 ZNF410 ZNF415 ZNF416 ZNF417 ZNF418 ZNF419 ZNF420 ZNF423 ZNF425 ZNF426 ZNF429 ZNF43 ZNF430 ZNF431 ZNF432 ZNF433 ZNF436 ZNF44 ZNF440 ZNF441 ZNF442 ZNF443 ZNF444 ZNF445 ZNF446 ZNF449 ZNF45 ZNF454 ZNF460 ZNF461 ZNF467 ZNF468 ZNF469 ZNF470 ZNF471 ZNF473 ZNF48 ZNF480 ZNF483 ZNF484 ZNF485 ZNF486 ZNF488 ZNF490 ZNF491 ZNF493 ZNF496 ZNF497 ZNF500 ZNF501 ZNF502 ZNF506 ZNF507 ZNF510 ZNF512 ZNF512B ZNF513 ZNF514 ZNF516 ZNF517 ZNF519 ZNF521 ZNF524 ZNF525 ZNF526 ZNF527 ZNF528 ZNF529 ZNF530 ZNF532 ZNF536 ZNF543 ZNF544 ZNF546 ZNF547 ZNF548 ZNF549 ZNF550 ZNF551 ZNF552 ZNF554 ZNF555 ZNF557 ZNF558 ZNF559 ZNF559-ZNF177 ZNF561 ZNF562 ZNF563 ZNF564 ZNF565 ZNF566 ZNF567 ZNF568 ZNF569 ZNF57 ZNF570 ZNF571 ZNF572 ZNF573 ZNF574 ZNF575 ZNF576 ZNF577 ZNF578 ZNF579 ZNF580 ZNF581 ZNF582 ZNF583 ZNF584 ZNF585A ZNF585B ZNF586 ZNF587 ZNF587B ZNF589 ZNF594 ZNF596 ZNF597 ZNF599 ZNF600 ZNF605 ZNF606 ZNF607 ZNF610 ZNF611 ZNF613 ZNF614 ZNF615 ZNF616 ZNF618 ZNF619 ZNF620 ZNF621 ZNF623 ZNF624 ZNF625 ZNF626 ZNF627 ZNF628 ZNF629 ZNF630 ZNF639 ZNF641 ZNF646 ZNF649 ZNF652 ZNF653 ZNF654 ZNF655 ZNF658 ZNF660 ZNF664 ZNF665 ZNF667 ZNF668 ZNF669 ZNF670 ZNF671 ZNF672 ZNF674 ZNF675 ZNF677 ZNF678 ZNF680 ZNF681 ZNF682 ZNF684 ZNF687 ZNF688 ZNF689 ZNF69 ZNF691 ZNF692 ZNF695 ZNF696 ZNF697 ZNF699 ZNF7 ZNF70 ZNF700 ZNF701 ZNF707 ZNF708 ZNF709 ZNF71 ZNF710 ZNF711 ZNF713 ZNF714 ZNF717 ZNF721 ZNF726 ZNF730 ZNF732 ZNF736 ZNF737 ZNF74 ZNF740 ZNF746 ZNF747 ZNF749 ZNF75A ZNF75D ZNF76 ZNF763 ZNF764 ZNF765 ZNF766 ZNF768 ZNF77 ZNF770 ZNF771 ZNF772 ZNF773 ZNF774 ZNF775 ZNF776 ZNF777 ZNF778 ZNF780A ZNF780B ZNF782 ZNF783 ZNF784 ZNF785 ZNF786 ZNF787 ZNF789 ZNF79 ZNF790 ZNF791 ZNF792 ZNF793 ZNF799 ZNF8 ZNF800 ZNF805 ZNF808 ZNF81 ZNF813 ZNF814 ZNF816 ZNF823 ZNF827 ZNF829 ZNF83 ZNF836 ZNF837 ZNF84 ZNF841 ZNF844 ZNF845 ZNF846 ZNF85 ZNF850 ZNF852 ZNF853 ZNF860 ZNF865 ZNF875 ZNF878 ZNF879 ZNF880 ZNF891 ZNF90 ZNF91 ZNF92 ZNF93 ZSCAN1 ZSCAN10 ZSCAN12 ZSCAN16 ZSCAN18 ZSCAN2 ZSCAN20 ZSCAN21 ZSCAN22 ZSCAN23 ZSCAN25 ZSCAN29 ZSCAN30 ZSCAN31 ZSCAN32 ZSCAN4 ZSCAN5A ZSCAN9 ZXDA ZXDB ZXDC ZZZ3
